Gene lists read by software from the paper's tables and supplementary files (Rummagene). Names were converted to human gene symbols, whatever the organism studied; row order is not kept.

Genes (20): BFAR, BIRC3, BMI1, KDM5B, MARCHF9, MIB2, MKRN2, NSD1, RNF10, RNF128, RNF144A, RNF144B, RNF157, RNF170, RNF182, RNF2, RNF214, RNF34, RNFT1, RNFT2
Column: pnas.2312291121.sapp.pdf-5-siRNA

Paper: PMC10861911
